Gene lists read by software from the paper's tables and supplementary files (Rummagene). Names were converted to human gene symbols, whatever the organism studied; row order is not kept.

Genes (7): CYP1B1, CYP2B6, CYP2D6, CYP2E1, CYP2J2, CYP2S1, CYP2U1
Column: cells-12-00082.nxml--Human
Caption: of the common individual isoforms found in each species (human, mouse, rat) by family (**Table 1**)  Orthologous detoxification CYP subfamilies between human, rat, and mouseCYP1A1, 1A2CYP1B1CYP2A6, 2A7, 2A13CYP2B6CYP2C8, 2C9, 2C18, 2C19CYP2D6CYP2E1CYP2J2CYP2S1CYP2U1CYP3A4, 3A5, 3A7, 3A43

Paper: PMC9818454
